Paper: PMC5896174 (part 6 of 6)
Source: Rummagene, which extracts columns of genes from supplementary tables. Genes are given as human symbols even where the study used another organism, and not in the table's order.

Column: mmc4.xlsx-Table_S4-Unnamed_90
Genes (516): ABHD17B, ABRAXAS1, ACSL3, ACTG1, ADK, AFF1, AGAP4, AGFG1, AGPAT2, AIDA, AKAP9, AKIRIN1, ALDOA, ALG1, AMACR, AMD1, ANAPC1, ANKRD17, ANKRD36, ANKRD36B, APP, AR, ARHGAP30, ARHGEF39, ARID4B, ARL4A, ARMC10, ARMC8, ARPC4, ARSB, ARSD, ASB3, ASPSCR1, ATAD3B, ATF2, ATP13A3, ATP2A2, ATRX, AZIN1, B3GNT2, BANP, BCL2L1, BIRC2, BMP2K, BMP8B, BRD10, BRI3BP, BRMS1L, BROX, BTBD1, C5orf24, CACUL1, CACYBP, CAPRIN1, CASP3, CASP8, CASP9, CCAR2, CCDC137, CCDC15, CCM2, CCNC, CCNYL1, CCT6A, CCT7, CD151, CD302, CD82, CDC42SE2, CDIN1, CDK10, CDK11B, CDK2, CDK5RAP1, CDK5RAP3, CDKAL1, CDKN2C, CEACAM6, CELF1, CELF2, CEP120, CEPT1, CFAP298, CHMP6, CHPF, CHTF8, CKAP5, CLK3, CLSTN1, CNIH1, CNN2, CNNM2, CNOT4, COG8, COMT, CPEB4, CRK, CRTAP, CSGALNACT2, CSTF1, CTBP1, CTBP2, CTDSPL2, CTNNAL1, CTNNB1, CUL4B, CXCR4, DALRD3, DBR1, DDB1, DDX17, DDX19B, DEPDC1B, DHFR, DHX40, DHX9, DMXL2, DNAJB12, DNAJB14, DNAJC11, DONSON, DPAGT1, DPH2, DPP3, DPP7, DPY19L3, DSTYK, DTNA, DUSP10, DUSP4, DUSP6, ECD, ECT2, EHMT1, EIF4H, ELMO1, ELMO2, ENTPD6, ERBIN, ERCC1, ERGIC1, ERI2, ERLIN2, ERMAP, ERO1B, EZH2, F8A3, FAF1, FAM156B, FASTK, FASTKD4, FBXL17, FBXO7, FBXO9, FBXW7, FCGR2A, FIGNL1, FKBP9, FOXP1, FOXP2, FPGS, FYN, GALK2, GAS6, GATD3, GDF11, GET4, GGA1, GGT1, GID4, GLE1, GLUL, GNA12, GOLM1, GOLM2, GPAA1, GPHN, GPHRB, GRB2, GRIPAP1, GTF2I, H2BC18, H3C14, HABP4, HDAC9, HDLBP, HERC3, HIPK3, HLA-DRA, HM13, HMBS, HNRNPA3, HNRNPK, HNRNPM, HOXA10, HOXA9, HP1BP3, HPS3, HSF1, HSPBP1, HSPD1, HTRA2, IGFBP4, IL6R, ILF3, ING3, INTS4, IP6K2, IPPK, ISG20L2, ITGA4, ITGB1, ITPRID2, JAK1, KCNAB2, KCNN2, KIAA0319L, KIAA0930, KIAA1143, KIF23, KIF5B, KITLG, KLF10, KMT2C, KNL1, KRR1, LARP1B, LBR, LIMK2, LIN52, LIN7C, LLGL2, LPCAT2, LRIF1, LSM12, LSM14B, LY75, LYST, MACROH2A1, MAEA, MAFG, MAGED2, MANEA, MAP1B, MAP4K3, MAPK14, MARCHF3, MAT2B, MATR3, MAX, MBD1, MBTPS2, MCCC2, MCL1, MCM7, MCRS1, MCUB, MDFIC, MDM4, MED16, MED27, MEST, MFN1, MGAT4B, MLC1, MORC3, MRC2, MRM2, MS4A3, MSMO1, MTM1, MTNAP1, NAE1, NANP, NBPF14, NBPF3, NCAPH2, NCOA2, NEDD1, NEK7, NF2, NFATC2IP, NFKBIB, NFS1, NFX1, NFYA, NID1, NIPA2, NIPAL2, NKIRAS2, NLN, NLRP3, NOC4L, NOL6, NOMO2, NOMO3, NPEPPS, NSF, NUF2, NUP155, NUP37, NUP50, NUS1, ODF2, OGFOD1, OPA3, OTULINL, PAK2, PALM2AKAP2, PARP6, PARP8, PARVB, PATZ1, PCNA, PDCD4, PDE7A, PDPK1, PDXDC1, PEDS1, PGAM1, PHF1, PHF7, PHKB, PHYKPL, PIAS2, PIK3C2A, PIK3CB, PKP4, PLEKHA3, PLEKHB2, PLTP, POLDIP3, POLR2M, PPM1G, PPP2CB, PPP2R1B, PPP2R2D, PPP2R3B, PPP2R5C, PPP2R5D, PRDM6, PRIM2, PRKDC, PRMT2, PRPF6, PRSS12, PSEN1, PSMA1, PSMC4, PTPN22, PTPRC, PXMP4, PYROXD1, QKI, RAB27A, RABL2A, RABL3, RAE1, RANBP3, RAP1GDS1, RASSF1, RASSF5, RB1, RBAK, RBBP8, RBL1, RBM12, RCC1L, REEP3, RET, RIF1, RIOK1, RNF11, RNF19A, RNF6, RNPS1, RPS6KA3, RRM2, RXFP1, S1PR3, SAMHD1, SBNO1, SCAF11, SCAMP1, SCP2, SDHA, SEC22C, SEC23A, SEH1L, SERPINB2, SERPINB8, SETD3, SF3B1, SHC1, SHMT1, SHOX2, SIGIRR, SIKE1, SKP2, SLC25A24, SLC25A3, SLC35A2, SLC39A3, SLC39A6, SLC39A9, SLC3A2, SLC44A1, SLC67A1, SLC71A1, SLCO3A1, SLX1A, SLX1B, SMG9, SMPD4, SNX12, SNX5, SON, SORD, SOS1, SOS2, SPAG1, SPAG9, SPG7, SPN, SPTBN1, SPTLC1, SQLE, SREK1IP1, SRP9, ST3GAL1, STAM2, STAR, STARD7, STK16, STOM, STT3B, SYPL1, TAPBP, TBC1D23, TCAIM, TCEA1, TCF19, TCF20, TCIRG1, TCP1, TEX15, TFG, THAP4, TM9SF1, TMED10, TMEM168, TMEM203, TMEM259, TMEM38B, TMF1, TMOD3, TMUB2, TNPO1, TOP1MT, TPM3, TPST2, TRAPPC2, TRIM13, TRIM37, TRMT2A, TRPM7, TRUB1, TSC1, TTC39B, TUBB, TUBB6, TUBG1, TVP23B, TVP23C, TWF1, TXNDC5, UBA1, UBE2I, UBE2Z, UBL7, UGP2, UNC45A, UNG, USP22, USP32, USP4, UTP14A, UTRN, VARS1, VHL, VPS13C, VPS16, VRK3, WAC, WASHC2C, WDFY3, WDHD1, WDR1, WDR43, WDR5, WRNIP1, YME1L1, YWHAE, YWHAZ, ZC3H14, ZC3HAV1, ZDHHC13, ZFYVE1, ZNF274, ZNF292, ZNF3, ZNF326, ZNF429, ZNF519, ZNF644, ZWINT

Column: mmc4.xlsx-Table_S4-Unnamed_91
Genes (278): ACKR4, ACOX2, ACP2, ACSF2, ACTR8, ADA2, ADCY6, ADD3, ADGRE2, ADORA3, AHNAK2, ALDH6A1, ALOX5, ALOX5AP, AMY2A, ANKDD1A, ANO6, AP1AR, APBB3, ARHGEF3, ARID5B, ARL3, ARPC5, ARPP19, ARTN, ATN1, ATOSB, ATP13A2, ATP6AP2, ATP6V0A1, B4GALT1, BCL6, BEGAIN, BIRC5, BMP4, C11orf24, C1RL, C6orf120, C8orf82, CA11, CACNA2D3, CACNA2D4, CAMSAP2, CARD6, CASP7, CCDC50, CCDC9B, CCL2, CCR1, CD300A, CD36, CD9, CDC50A, CDKN1A, CHI3L1, CHRNB1, CIART, CLDN7, CLIC6, CNRIP1, COL7A1, CPS1, CSTA, CTSB, CTSK, CX3CR1, CYBB, CYBRD1, CYP1B1, DCTN4, DCTN5, DDX49, DISC1, DLAT, DNAAF9, DNAL1, DOCK11, DUSP5, DUSP8, EAF1, EIF6, EPAS1, EPHB1, EPM2AIP1, EVI2A, FAM234B, FCER1G, FCGR1A, FEZ1, FGR, FHL2, FIBCD1, FMO5, FMOD, FNDC3A, FNIP2, FOXD4, FZD6, GALNT3, GARRE1, GAS7, GHRL, GIMAP8, GNB5, GNG7, GP9, GPA33, GPNMB, GRIN3B, GXYLT1, HAVCR2, HDAC4, HK3, HOMER2, HPSE, ICMT, IFTAP, IL18RAP, ING4, INSIG1, ITGAL, ITGAM, ITGB7, JAZF1, JUP, KCND1, KIAA0319L, KIR2DL3, KMO, KPNA2, LATS2, LFNG, LGALS3BP, LHFPL2, LIMS1, LIPT1, LMBR1L, LMNTD2, LMTK3, LPAR5, LPXN, LRATD2, LRFN3, LRRC17, LTB, LY96, MACIR, MAFB, MAPK13, MAPK7, MAPRE1, MDK, MIMS2, MOB4, MORF4L1, MT2A, MTCH2, MVP, MYL9, MYOZ1, NAB1, NAP1L5, NDUFA1, NEK6, NIN, NIPAL3, NIPSNAP3A, NKX2-2, NOXA1, NPTX1, NSF, NT5E, OLIG1, OPTN, ORAI3, OSTM1, PALLD, PAPSS2, PAQR3, PAQR6, PARN, PCBD2, PCDH20, PDCD4, PDE4D, PENK, PEX11A, PGAP3, PIGZ, PIN4, PLEKHA4, PLEKHB2, PLEKHO1, PLPP7, PLXNA3, PNPLA8, PPFIA4, PPM1M, PPP1R14C, PPP1R2, PRAM1, PRDM1, PRKCA, PRPSAP2, PSEN2, PTGS1, PYROXD2, RAD1, RAPGEFL1, RBBP5, RDH5, RGMA, RGS2, RHOBTB3, RINL, RNASE6, RPS6KA2, RRAGA, RTN2, RYK, S100P, SALL4, SEMA6A, SERINC3, SERPINI1, SEZ6, SFTPD, SH3TC1, SHLD1, SLC16A4, SLC25A15, SLC25A34, SLC2A3, SLC37A2, SLC43A2, SLC6A8, SLC9A8, SMAP1, SMCO4, SMPD1, SNAP23, ST6GALNAC2, STYX, SUCNR1, SUMF1, SYT15, TAP2, TBXAS1, TGFBR1, THBD, TIMP2, TMEM135, TMEM143, TNFRSF14, TOLLIP, TP53I3, TRIM28, TRIM52, TSPAN10, UBASH3B, UBE2E1, UGCG, UST, VAMP3, VPS50, VPS9D1, VSIG4, VTA1, WDR45, WDR77, YAF2, ZBTB46, ZFYVE1, ZNF385A, ZNF513, ZNF594, ZNF618, ZSWIM8

Column: mmc4.xlsx-Table_S4-Unnamed_92
Genes (351): ABRAXAS1, ACBD5, ACSL5, ACTG1, ADGRL3, AGAP4, AGFG1, AGPAT2, AGPAT3, AGPS, AHCTF1, AIFM1, AKIRIN1, ALG1, AMACR, AMD1, ANAPC1, ANKRD17, ANKRD46, AR, ARHGAP30, ARL4A, ARRDC4, ARSB, ASB3, ASPSCR1, ASS1, ATAD3B, ATP11C, ATP13A3, ATP1A1, ATP2A2, ATP2C1, ATRX, BANP, BMP2K, BRI3BP, BRMS1L, CAPRIN1, CARNMT1, CCDC137, CCDC15, CCT7, CD82, CDK10, CDK11B, CDK5RAP1, CDK5RAP3, CDK8, CDKAL1, CDKN2C, CDV3, CELF1, CEP43, CHMP6, CHRNA5, CHTF8, CKAP5, CLK3, CLSTN1, CNIH1, CNN2, COG8, CRTAP, CSDE1, CSNK2A3, CTBP1, CTBP2, CTDSP1, CTNNAL1, CTNNB1, CTXN1, CUL4B, CXCR4, DALRD3, DDB1, DDX17, DDX19B, DHODH, DHX37, DHX9, DMXL2, DNAJB12, DNAJC11, DPAGT1, DPH2, DPP3, DPP7, DPY19L3, DUSP10, DUSP7, E2F5, ECD, ECT2, EHMT1, EIF4H, ELMO1, ELMO2, ENTPD6, EOLA2, EPB41, ERGIC1, ERO1B, F8A3, FAF1, FAM156B, FAM86B1, FASTK, FASTKD4, FBXL17, FBXO7, FBXW7, FIGNL1, GAS6, GET4, GGT1, GID4, GLE1, GLUL, GRHL1, GRIPAP1, H2BC18, HABP4, HACD3, HDAC9, HDLBP, HELB, HELLS, HERC3, HIF1A, HIPK3, HLTF, HM13, HMBS, HNRNPK, HP1BP3, HPCAL1, HSF1, HSH2D, HSPA4L, HSPBP1, HTRA2, IFT38, IKZF1, IKZF5, IL1RN, IL6R, ILF3, ILRUN, ING5, INTS4, IQCK, ISG20L2, ITGB1, JADE1, JAK1, KCTD3, KHDRBS3, KIAA0319L, KIAA0930, KIF23, KLHDC10, KNL1, LARP1B, LIMK2, LLGL2, LPCAT2, MAGED2, MANEA, MAPKAP1, MARCHF3, MAX, MBD1, MBTPS1, MCCC2, MCM7, MCRS1, MCUB, MDM4, MDN1, MED16, MED27, MEF2A, MEST, MFN1, MGAT4B, MLC1, MRAS, MRC2, MYO19, NBPF3, NCAPH2, NEK4, NFATC2IP, NFE2L3, NFKBIB, NFX1, NFYA, NIPAL2, NLN, NOC4L, NOL6, NOLC1, NOMO1, NR1D2, NUP35, NUP37, NUP98, ODF2, OPA3, PAK2, PANK1, PARVB, PATZ1, PCGF6, PDE3B, PDXDC1, PEDS1, PGAM1, PGAM4, PHC3, PHF1, PHKB, PIK3C2A, PIK3CB, PIM3, PKP4, PPM1G, PPP2R2D, PPP2R3B, PPP4R3A, PRDM2, PRDM6, PRKDC, PRMT2, PRPF6, PSEN1, PSMC4, PTPRC, PUS1, PYROXD1, QKI, QSOX1, RAB27A, RANBP3, RASSF1, RASSF5, RBL1, RBM12, RCC1L, RIF1, RIOK1, RNF19A, RNF4, RNPS1, RRM2, S1PR3, SBNO1, SCAMP1, SDHA, SEC22C, SEC63, SEH1L, SETD3, SKP2, SLC16A10, SLC25A24, SLC25A40, SLC35F1, SLC39A3, SLC39A6, SLC39A9, SLC3A2, SLC43A3, SLC7A2, SLCO3A1, SMPD4, SMYD2, SON, SORD, SOS1, SPAG1, SPAG9, SPG7, SPPL2B, SPRING1, SPTBN1, SQLE, ST3GAL1, SYNRG, TBC1D23, TCF19, TCF20, TEX15, TFG, THAP4, TJP2, TM9SF1, TMEM203, TMEM259, TMF1, TMOD3, TMUB2, TNRC6A, TOP1MT, TOR1AIP2, TPM4, TPST2, TRIM13, TRIM14, TRIM37, TRMT2A, TRPM7, TSC1, TUBB, TUBB6, TUBG1, TVP23C, TXLNG, UBA1, UBE2I, UNC45A, UNC93B1, UQCC1, USP21, USP22, USP4, UTP14A, VAC14, VARS1, VIRMA, VPS16, WASHC2C, WDR1, WDR43, WDR5, WDR76, WRNIP1, YWHAE, ZC3H14, ZC3HAV1, ZNF286A, ZNF292, ZNF3, ZNF326, ZNF589, ZNF644, ZNF761, ZNG1A, ZNRD2, ZWINT

Column: mmc4.xlsx-Table_S4-Unnamed_93
Genes (110): ACKR4, ACP3, ACVR1, ADA2, ADCY7, ADH5, AIF1, ALOX5AP, ANKDD1A, ANXA1, ARHGEF39, ATG16L2, ATG5, B3GNT8, BRWD1, C8orf82, CA11, CASP7, CATSPER1, CCDC9B, CCNY, CD300C, CD36, CDCA3, CELF2, CES1, CHKB, CPSF4, CYRIB, DBNDD2, DBNL, DCPH1, DCTN4, DCUN1D3, DHFR, DNAJB14, ELL2, ETNK1, ETS1, FAM120AOS, FGR, FUOM, FYB1, FZD6, GAR1, HSD11B1, ICOSLG, IFI35, IL1B, IQGAP2, ITGAM, KLHL2, LGALS3, MARCHF5, MCTS1, MRS2, MYO1G, NDUFAF3, NFE2, NME8, NRGN, OFD1, OLIG1, OPLAH, OSTM1, PAFAH2, PALS1, PAPLN, PIK3C3, PLS1, PNKP, PPM1A, PRAM1, PRIMPOL, PRPF40A, PRR13, PSTPIP1, PUS7L, RAB24, RELL2, RNF13, RNF149, RPE, SBDS, SETD4, SKP2, SLA, SLC2A6, SLC39A3, SLC7A7, SLK, SMCO4, STARD3NL, TGFBI, TGFBR2, TMEM167A, TMEM45A, TMEM63A, TNFRSF14, TUBA4A, TXNL1, UBE2L6, UBE2Z, UCP2, USP48, VAMP3, VCF1, VDAC1, WDR33, WLS

Column: mmc4.xlsx-Table_S4-Unnamed_94
Genes (45): ABCF2, AFF2, ANG, APOLD1, ARRDC4, ARTN, ATP8B3, BRMS1L, C6orf163, CD82, CFAP53, CHSY3, COL7A1, CPT1C, CUL3, FAAP20, HDLBP, IDH3A, IGSF3, IQCK, ITIH4, ITPKA, KHDRBS3, LRRC8A, LSMEM1, MSX1, NETO2, NKD2, NUP37, ONECUT2, PPP1R3F, RAB6B, RHBDL1, RNF11, S1PR3, SEC22C, SEL1L3, SIM1, SLC25A34, SPATA33, STEAP3, TMEM64, TOP1MT, WNK4, ZDHHC11

Column: mmc5.xlsx-Table_S6-Table_S6_GSEA_Related_to_Figure_6
Caption: Table S6. GSEA, Related to Figure 6
Genes (1322): A1BG, ABCA1, ABCA13, ABCA6, ABCA8, ABCB10, ABCC12, ACER3, ACOX1, ACSL3, ACTA2, ACTB, ACTG1, ACTN2, ACVR1B, ADAM8, ADAMTSL4, ADAR, ADCK2, ADGRF1, ADGRG6, ADGRL2, ADGRL3, ADK, ADNP, ADORA1, ADORA3, ADRA2B, ADRB2, AFAP1, AGAP1, AGFG1, AGPAT4, AGR3, AHCTF1, AHCYL1, AHR, AIG1, AIM2, AIPL1, AKAP1, AKAP11, AKAP3, AKIRIN2, AKR1A1, AKR1B1, AKT3, AKTIP, ALCAM, ALDH1A2, ALDH1A3, ALDH8A1, ALG1L2, ALKBH3, ALOX5AP, ALPP, AMIGO2, AMN, AMPD2, AMZ1, ANAPC1, ANAPC16, ANG, ANGPTL2, ANK2, ANKRD22, ANKRD33, ANKRD33B, ANKRD55, ANKRD7, ANO6, ANXA2R, AOAH, APCDD1, APLN, APLP2, APOB, APOBEC3B, APOD, APOH, ARFGEF1, ARHGAP12, ARHGAP22, ARHGAP26, ARHGEF11, ARHGEF12, ARHGEF26, ARID2, ARID3B, ARID5A, ARNT2, ARRDC3, ARSG, ASAP1, ASB2, ASCC3, ASCL2, ASF1B, ASGR1, ASGR2, ATF1, ATF7IP, ATP11A, ATP1A1, ATP2B1, ATP2B2, ATP5F1B, ATP6V0A1, ATP6V1C1, AXL, B4GALNT4, B4GALT1, B4GALT3, BAALC, BACH1, BBS9, BCAR1, BCAR3, BCAS1, BCAS2, BCAS3, BCAT1, BCKDHA, BCL10, BCL2L1, BCL2L11, BCL2L14, BCL3, BET1, BFSP1, BIN1, BIRC6, BLM, BLOC1S6, BLVRB, BMP2, BMP8A, BPNT2, BPTF, BRI3, BTBD19, BTBD9, BTG1, BTLA, C10orf105, C17orf67, C19orf25, C19orf33, C1QTNF1, C1QTNF4, C1orf115, C1orf162, C2CD5, C6orf118, C6orf52, C7orf33, CABLES1, CACNA2D4, CACNG6, CADM2, CALCOCO1, CALD1, CALM1, CAMK1G, CAMK2D, CAPN9, CAPNS1, CAPS2, CAPZA3, CARS1, CASQ2, CASS4, CBLB, CBY2, CCDC175, CCDC182, CCDC190, CCDC40, CCDC88C, CCDC9, CCDC97, CCL1, CCL2, CCL3L3, CCR10, CCZ1B, CD14, CD163, CD164, CD1A, CD1C, CD1D, CD2, CD247, CD300E, CD53, CD58, CD86, CD9, CD93, CDC25B, CDC42EP3, CDC42EP4, CDC42EP5, CDCA7, CDCP1, CDH10, CDH6, CDH9, CDK15, CDK17, CEACAM16, CEACAM21, CEACAM4, CEBPA, CEBPE, CECR2, CEP112, CEPT1, CFAP45, CGAS, CHDH, CHI3L2, CHN1, CHN2, CHRD, CHRNA1, CHST13, CHST15, CHST2, CIMAP1B, CLCC1, CLCN3, CLDN1, CLDN5, CLIC4, CLIC5, CLINT1, CLIP2, CMC1, CMIP, CMTM6, CNIH1, CNOT11, CNPY3, CNR2, CNTNAP2, COA7, COL23A1, COL4A2, COL6A3, COL6A5, COL9A2, COMMD7, COPG1, COPS8, COPZ1, COQ2, COX4I1, CPEB2, CPED1, CPPED1, CPXM2, CREB5, CREBBP, CRHR1, CRISPLD2, CRK, CRTAM, CRY2, CRYBA1, CSF1R, CSMD1, CSMD3, CSTF3, CTBP2, CTCFL, CTDSP2, CTNNB1, CTSB, CUBN, CUEDC1, CUX2, CXCL17, CXCR4, CYP11A1, CYP24A1, CYP2A6, CYYR1, DAAM1, DAB2IP, DARS1, DAZAP2, DCANP1, DCHS2, DCSTAMP, DDIT4, DDX4, DDX59, DDX6, DEDD2, DENND2A, DENND3, DGKZ, DHRS12, DHX34, DIAPH3, DIP2C, DLD, DLEC1, DLEU7, DLX2, DMC1, DMRT1, DMWD, DNAAF9, DNAH17, DNAI2, DNAJC15, DOCK10, DOCK4, DOCK8, DOCK9, DPH5, DPP6, DRC10, DUSP1, DUSP10, DYRK1A, DYRK2, ECE1, ECHDC3, EEA1, EED, EFCAB12, EFEMP1, EGFLAM, EGFR, EGLN1, EGR3, EHD4, ELL2, ELMO1, EMCN, EMP2, ENAH, ENOX1, EPC1, EPM2A, EPS8L3, ERBIN, ERCC1, ERG, ERGIC1, ERMP1, ESD, ETS1, ETS2, ETV1, ETV5, EVI5, EVL, EVPL, EVX1, EXT1, EYS, EZH1, EZR, F3, FABP7, FAM107B, FAM13A, FAM170A, FAM174B, FAM187B, FAM193B, FAM20A, FAM20C, FAM216B, FAM43A, FAR2, FARP2, FASLG, FBXO46, FBXO48, FCER1G, FCGBP, FCGR3A, FCN1, FCRL3, FEZ1, FFAR2, FFAR3, FGD4, FGD6, FGF6, FGF9, FIG4, FLNB, FLOT2, FLRT2, FLT1, FLT3, FMN1, FN1, FNDC7, FOS, FOXA2, FOXC1, FOXD2, FOXK2, FOXN3, FOXO1, FOXP1, FOXQ1, FPR3, FRMD4B, FRY, FSCN1, FSTL1, FSTL5, FXYD5, FZD2, G3BP2, GAB2, GABBR2, GABRG2, GADD45B, GAL3ST2, GALNT13, GALNT2, GARIN1B, GARIN2, GARRE1, GAS7, GATA3, GCG, GCGR, GINS3, GINS4, GJB6, GLIPR1, GMFG, GNA12, GNAI2, GNAT2, GNG2, GNGT2, GNLY, GNPDA1, GOLGA1, GOLGA8M, GON4L, GPAM, GPCPD1, GPD2, GPR156, GPR18, GPR20, GPR68, GPR84, GPR88, GPX4, GRAMD1C, GRAP2, GREB1, GRIN3A, GRIP1, GRK5, GRK6, GRTP1, GSTA4, GTF2H5, GTSF1L, H3-3A, HAPSTR1, HAS1, HCAR2, HCK, HCN4, HCST, HDAC4, HECA, HECW2, HENMT1, HES1, HES3, HEXB, HHEX, HIP1, HIPK3, HIVEP3, HJURP, HJV, HK1, HK2, HLA-DMB, HLA-E, HLX, HMGB1, HMOX1, HNF4A, HNMT, HNRNPC, HNRNPL, HNRNPU, HOPX, HPN, HPS3, HRH2, HS3ST3A1, HS6ST1, HSBP1, HSPA9, HTR2A, HTR3E, HTT, IBTK, ID1, ID2, IDE, IER5, IFNLR1, IGF1R, IGF2BP3, IGF2R, IGFL2, IGSF10, IGSF3, IKZF1, IL10RB, IL12A, IL12B, IL17RA, IL18R1, IL1A, IL1R2, IL1RAP, IL21, IL31RA, IL6ST, INAVA, INCENP, INKA2, IPCEF1, IQCH, IQGAP2, IQGAP3, IQSEC1, IRF2BP2, IRF2BPL, IRF5, IRF8, IRGC, ITGA6, ITGB1, ITPR2, IVNS1ABP, JAG1, JAK2, JARID2, JAZF1, JUN, KANK1, KAZALD1, KCNA10, KCNA2, KCNB1, KCNC4, KCNG1, KCNH8, KCNIP1, KCNJ2, KCNK1, KCNK13, KCTD1, KCTD12, KCTD16, KCTD6, KDM7A, KIAA2012, KIF13A, KIF25, KIF26B, KIZ, KLC1, KLF2, KLF4, KLF6, KLHL29, KLHL31, KLHL5, KLHL8, KLRK1, KNSTRN, KRT80, LAIR1, LAMA4, LAMB3, LAMP1, LAP3, LARP4B, LASP1, LCMT1, LCP1, LGMN, LHFPL3, LHFPL6, LHFPL7, LILRA4, LILRA5, LILRB3, LIMD1, LIPM, LMNA, LMO3, LMTK2, LONP2, LONRF1, LPAR3, LPCAT1, LPIN1, LPP, LRFN3, LRFN5, LRG1, LRGUK, LRIG1, LRIG2, LRMDA, LRP1, LRP11, LRP2BP, LRP3, LRRC2, LRRC25, LRRC70, LRRC74A, LRRC8C, LRRC8D, LRRN2, LRRTM3, LRSAM1, LRTM1, LTA, LTA4H, LTBP4, LUC7L3, LY6E, LYPD6B, LYST, LYZ, MACF1, MAF, MAFF, MAGEF1, MALSU1, MAML2, MAN1C1, MAN2B1, MAP1LC3B2, MAP1S, MAP2, MAP2K1, MAP3K1, MAP3K10, MAP3K14, MAP3K7, MAP3K9, MAP4K4, MAPK13, MARCO, MAT2B, MB, MB21D2, MBD5, MBNL1, MBNL2, MCAT, MCTP2, MDGA1, MEDAG, MEF2A, MEF2C, MEIS3, MEPE, METRNL, METTL21A, METTL21C, METTL9, MFGE8, MGAT4A, MGAT5B, MGMT, MGRN1, MIER3, MITF, MIX23, MKLN1, MKNK2, MKX, MLLT10, MLPH, MNDA, MON2, MPEG1, MPP7, MPV17L, MREG, MRPL33, MRPL36, MRPS23, MSRB1, MSTO1, MSX2, MTA3, MTMR6, MUCL3, MYADM, MYB, MYBPC1, MYBPHL, MYC, MYCBP2, MYH14, MYH15, MYO10, MYO18A, MYO1E, MYO1G, MYO5A, MYOF, MYOM1, NAA16, NAALADL2, NALCN, NAPSA, NARS2, NASP, NAV3, NBPF1, NCALD, NCAM2, NCK2, NCR1, NCR2, NDFIP2, NDST4, NEDD4L, NEK10, NEK6, NEK7, NELL2, NES, NF2, NFAM1, NFE2L3, NFIA, NFKBIZ, NGLY1, NHLH2, NID1, NINJ2, NIPAL1, NIPBL, NKPD1, NLRP1, NLRP2, NMBR, NME8, NMUR1, NOAZFP, NOG, NOL4L, NOS1AP, NPAS2, NPVF, NQO2, NR2F2, NR3C1, NR5A2, NRG3, NRN1, NRROS, NSMCE1, NSUN7, NTRK1, NTSR1, NUBP1, NUDT3, NUP58, NVL, NYAP2, OLFM4, OLFML3, OLIG3, OLR1, OR10AD1, OR2B11, OSR1, OSTN, OTUD7B, OXCT2, P2RY6, P4HTM, PACS1, PAG1, PALLD, PARD3, PARN, PAX5, PC, PCDH20, PCDH8, PCED1B, PCGF3, PCSK6, PDCL3, PDE4A, PDE4D, PDGFD, PDLIM1, PDLIM3, PDS5B, PDZD2, PDZRN3, PECAM1, PELI1, PEPD, PEX5L, PFDN1, PFKFB3, PFKFB4, PGBD5, PGBDF, PGD, PGRMC2, PGS1, PHACTR3, PHLDA3, PHTF2, PIK3R6, PIM1, PIP, PISD, PITRM1, PKDCC, PKIB, PKM, PLA2G4A, PLA2G4D, PLAUR, PLBD1, PLCB1, PLCL1, PLCL2, PLD1, PLD3, PLEC, PLEKHG4B, PLEKHM1, PLEKHO1, PLIN2, PLPP2, PLVAP, PLXDC1, PLXDC2, PLXNA1, POLL, POLR1B, POU2AF2, POU2F1, POU2F2, PPARD, PPARG, PPARGC1B, PPFIA4, PPIAL4F, PPP1R14C, PPP1R37, PRDM13, PRDX6, PREX1, PRICKLE1, PRICKLE2, PRKAR2B, PRKCD, PRL, PRLHR, PRMT6, PROC, PROK1, PRRC2B, PRRC2C, PRRX1, PSD3, PSMC4, PTEN, PTGES, PTGES3, PTH1R, PTK2, PTMA, PTPRC, PTPRD, PTPRG, PTPRN2, PYROXD2, QKI, QSOX1, RAB37, RAB3B, RAB3D, RAB3IP, RAB43, RAB4A, RABGAP1L, RAD51B, RAD54L2, RALA, RALB, RALGAPA2, RANBP17, RAP2B, RAPGEF2, RAPGEF6, RAPH1, RARA, RASA1, RASA3, RASSF5, RBM23, RBM26, RBM38, RBM47, RBMS3, RBP1, RCBTB2, RCSD1, REEP5, REPIN1, RETN, RFC1, RFC3, RFX1, RGS6, RILPL1, RIN3, RIOX2, RIPK1, RMI2, RNASE1, RNASE3, RNF130, RNF135, RNF144A, RNF19B, RNF220, RNLS, RPA2, RPL23, RPL3, RPS16, RPS6KA2, RPS6KA5, RPS9, RSPH3, RSU1, RTP5, RUBCN, RUBCNL, RUFY4, RYBP, RYR1, S100Z, S1PR1, SAE1, SALL3, SAMD4A, SASH1, SATB1, SATB2, SAXO6, SCML4, SCP2D1, SCRG1, SDC3, SDE2, SEC11A, SEC61A2, SELP, SEMA3E, SEPHS1, SEPTIN9, SERPINE2, SFMBT2, SFRP1, SGCG, SGIP1, SGMS1, SH2B2, SH2B3, SH2D1B, SH2D3C, SH3BP5, SH3GL2, SH3PXD2B, SHC3, SHISA2, SHISA7, SHQ1, SIGLEC9, SIPA1L3, SIRPA, SKAP2, SLAMF1, SLC16A1, SLC16A6, SLC1A4, SLC25A19, SLC25A2, SLC25A37, SLC25A46, SLC27A1, SLC27A5, SLC28A3, SLC2A8, SLC30A6, SLC35D3, SLC35F6, SLC37A3, SLC38A2, SLC39A10, SLC44A3, SLC4A1, SLC4A7, SLC51A, SLC60A1, SLC6A6, SLC7A10, SLC7A7, SLC9A1, SLC9A9, SLCO4A1, SLCO4C1, SLFN5, SLIT2, SMAD3, SMARCC1, SMC6, SMG9, SMLR1, SNAI1, SND1, SNED1, SNN, SNTB1, SNX10, SNX18, SNX25, SNX27, SNX29, SNX9, SOAT1, SOD3, SORCS2, SORL1, SORT1, SOWAHD, SOX17, SOX7, SP1, SP3, SPAG16, SPATA6, SPATS1, SPESP1, SPG21, SPMIP3, SPOCK1, SPRED1, SPRY1, SPRY2, SPRY4, SRD5A1, SRD5A3, SREK1, SRGAP1, SRGAP2C, SRSF7, SSH2, SSPN, ST3GAL4, ST6GAL1, STAB1, STAG1, STARD13, STAT3, STAT6, STEAP4, STIM2, STK24, STON2, STOX2, STS, STT3B, SULF2, SUMO4, SUN1, SVOPL, SYNE2, SYT10, SYT2, SYT6, SYTL3, TAB2, TAC4, TACC1, TANK, TAPT1, TARBP1, TARS1, TAS2R38, TASP1, TBC1D14, TBC1D22A, TBC1D30, TBC1D4, TBC1D8, TBC1D9, TBC1D9B, TBCD, TBL1XR1, TBPL1, TBPL2, TBXAS1, TCF12, TCF7L2, TDRD9, TEDDM1, TET1, TET2, TEX14, TFAP2C, TFCP2L1, TGDS, TGFA, TGFB2, TGFBI, TGFBR2, THAP9, THOC1, TICAM2, TIMD4, TIMP4, TIPE1, TIPIN, TKT, TLE6, TLK1, TM4SF20, TM4SF4, TMCC2, TMCO1, TMED10, TMEM117, TMEM174, TMEM181, TMEM212, TMEM230, TMEM235, TMEM263, TMEM45A, TMEM53, TMEM65, TMEM74, TMEM87B, TMEM8B, TMEM94, TMPO, TMPRSS9, TMTC4, TNFRSF1B, TNFRSF21, TNFSF10, TNFSF18, TNFSF8, TNIP3, TNKS, TNP1, TNR, TNRC6A, TNRC6C, TNS1, TNS3, TNS4, TNXB, TOB1, TOMM20, TOP1, TOP2B, TPM4, TPRG1, TRAFD1, TRAK1, TREH, TRIB2, TRIM13, TRIM2, TRIM26, TRIM37, TRIM55, TRIM69, TRIM8, TRIOBP, TRIT1, TRMT5, TRPS1, TSC22D3, TSHZ2, TSHZ3, TSNARE1, TSNAX, TTC13, TTC28, TTC7A, TUBB8, TULP4, TWIST2, TXK, TYW1, UACA, UBAC1, UBAC2, UBASH3B, UBE2E3, UBE2J1, UCHL5, UCK2, UGGT1, UHRF2, UPK3A, UPP1, URAD, URI1, USP13, USP17L3, USP22, USP3, USP32, USP48, USP6NL, USPL1, UST, UTRN, VAPA, VCAN, VCPKMT, VHL, VLDLR, VNN2, VPS18, VPS45, VPS8, VWA3B, VWA8, WAC, WDR26, WDR45B, WEE1, WFDC2, WFS1, WIPI2, WNT5B, WWC2, WWTR1, XCL2, XRCC2, XXYLT1, XYLT1, YBX3, YPEL2, YY1AP1, ZBTB32, ZBTB38, ZBTB7B, ZC3H7A, ZCCHC2, ZCCHC24, ZEB2, ZFAND5, ZFHX3, ZFP36L1, ZFR, ZFYVE28, ZMYND11, ZNF124, ZNF217, ZNF318, ZNF324, ZNF334, ZNF366, ZNF436, ZNF445, ZNF503, ZNF516, ZNF532, ZNF579, ZNF608, ZNF621, ZNF665, ZNF703, ZNF706, ZNF750, ZNF770, ZNF784, ZNRF2, ZP3, ZP4, ZPLD1, ZSCAN20, ZSCAN5A
